Source: Rummagene, which extracts columns of genes from supplementary tables. Genes are given as human symbols even where the study used another organism, and not in the table's order.

Genes (707): A1BG A2M AADAC ABHD3 ACADSB ACSL4 ACTA2 ACTB ACTG1 ADH1A ADH1B AEBP1 AFM AFP AGPAT2 AGT AGXT AHSG AKR1B1 AKR1B10 AKR1C1 AKR1C2 AKR1C3 ALB ALDH7A1 ALDOB ALDOC ALOX5AP AMACR AMBP AMY2A ANG ANKRD12 ANPEP ANXA1 ANXA4 ANXA5 AP2M1 APCS APOA1 APOA2 APOB APOBEC3D APOC1 APOC2 APOC3 APOE APOH ARHGAP30 ARPC1B AS3MT ASAH1 ASGR1 ASL ASPH ASPSCR1 ATP1B1 ATP5F1D ATP5F1E ATP5IF1 ATP5MC2 ATP5MF AZGP1 B2M BAG6 BANK1 BASP1 BEX2 BGN BST2 BTG2 BTK BTLA C11orf96 C1QA C1QB C1QBP C1QC C1S C3 C5 C7 C8B C9 CALD1 CALM1 CALR CAMK4 CANX CAPG CARD11 CAT CBR1 CCDC80 CCL17 CCL18 CCL2 CCL21 CCL22 CCL5 CCN1 CCN2 CCR7 CD19 CD22 CD24 CD36 CD6 CD63 CD74 CD79A CD79B CD81 CD96 CDHR5 CDO1 CEBPA CEL CELA3A CELA3B CENPX CERS2 CES1 CES2 CFB CFD CFHR2 CFL1 CGREF1 CHCHD10 CHI3L1 CHST13 CKB CLDN1 CLDN3 CLECL1 CLIC1 CLNK CLPS CLU CMTM8 COL14A1 COL18A1 COL1A1 COL1A2 COL3A1 COL4A1 COL4A2 COL5A1 COL6A1 COL6A2 COL6A3 COTL1 COX6C COX7A1 COXFA4 CPA1 CPA2 CPLX2 CPQ CR1L CR2 CRIM1 CRISPLD2 CRLS1 CRP CRYAB CST1 CST3 CTRB1 CTRB2 CTSB CTSD CTSK CTSZ CUTA CXCL12 CXCL13 CXCR4 CXCR5 CYBA CYP2A7 CYP2C8 CYP2E1 CYP3A4 CYP3A5 CYP3A7 CYP51A1 DCN DECR1 DEFB1 DENND1C DERL3 DGAT2 DHCR7 DHRS2 DHRS7 DLK1 DMKN DNPH1 DPT DSP DSTN DUSP23 DUSP9 EBLN2 EBP ECH1 ECHS1 EEF1A1 EEF1B2 EEF1G EFEMP1 ELOVL2 ENY2 EPB41L4B EPCAM EPHX1 EPHX2 EPS8L2 F10 F11R F12 F2 F2R F5 FABP1 FABP3 FABP4 FAM186B FAM3B FBLN1 FBLN5 FBP1 FCER1G FCER2 FCGR1A FCMR FCRL1 FCRL2 FCRL3 FCRL5 FCRLA FGA FGB FGFR4 FGG FGL1 FH FLNA FN1 FOS FST FSTL1 FTH1 FTL FURIN FYB1 GAPDH GAS6 GATM GC GGCX GGH GHRH GJA4 GLUD1 GLUL GNAI2 GNAS GNG11 GNMT GP2 GPAA1 GPC3 GPNMB GPR174 GPRC5C GPX3 GRINA GRN GSN GSTP1 H1-2 H2AC6 H2AZ1 H3-3A H3-3B HABP2 HAMP HAPLN2 HBM HEPACAM HEXA HGFAC HINT1 HLA-A HLA-B HLA-C HLA-DMB HLA-DOB HLA-DPA1 HLA-DPB1 HLA-DQA1 HLA-DQB1 HLA-DRA HLA-DRB1 HLA-E HMGB1 HMGCS1 HMGCS2 HMGN2 HNRNPA1 HP HPD HPX HRG HS3ST2 HSD17B13 HSD17B2 HSH2D HSP90AA1 HSP90B1 HSPA5 HSPB1 HSPB6 HSPG2 HTRA1 IDI1 IER3 IFITM1 IGFBP1 IGFBP2 IGFBP4 IGFBP5 IGFBP7 IKZF1 IKZF3 IL16 IL17RB IL32 IL4I1 INHBA INMT INSIG1 IRF4 ITGA1 ITGAX ITGB2 ITIH3 ITIH4 ITK JCHAIN JUNB KDELR1 KHK KLRC2 KNG1 KRT18 LAIR1 LAPTM5 LDHB LECT2 LGALS1 LGALS3 LGALS4 LILRB4 LMAN2 LPGAT1 LRP1 LSP1 LSR LUM LY9 MAP1B MAP4K4 MARCKS MARCKSL1 MARCO MBNL3 MC4R MCAM MCM3 MEST MFAP4 MGP MGST1 MIF MLANA MPC2 MRPL15 MRPS18B MS4A1 MSR1 MT-ATP6 MT-ATP8 MT-CO1 MT-CO2 MT-CO3 MT-CYB MT-ND1 MT-ND2 MT-ND3 MT-ND4 MT-ND5 MT1E MT1F MT1G MT1H MT2A MXRA7 MYBPC1 MYDGF MYH9 MYL6 MYL9 MZB1 NAP1L1 NAPRT NCF1 NDRG1 NDUFB9 NIBAN3 NKD1 NME1 NNMT NOTUM NPIPB5 NQO1 NQO2 NR2F6 NUCKS1 NUPR1 OLR1 OMG ORM1 ORM2 OSBPL8 P4HB PABPC1 PAGE4 PAH PAX5 PCBP2 PCBP3 PDIA4 PDK4 PGC PGLYRP2 PGRMC1 PHYH PIM2 PIN4 PKM PLA2G1B PLA2G2A PLA2G2D PLAC9 PLAUR PLG PLIN2 PLTP PON2 PON3 POSTN POU2AF1 PPDPF PPIA PPP1R16A PPP1R1A PRELP PROC PRSS1 PRSS2 PSAP PTGDS PTGER2 PTGR1 PTMA PTMS PTPRC RAC1 RACK1 RBIS RBP1 RBP4 REEP6 RET RGS1 RHBG RHOU RIDA RNASE1 RNASE4 RPL10 RPL10A RPL12 RPL13 RPL13A RPL14 RPL17 RPL18 RPL18A RPL19 RPL21 RPL23 RPL23A RPL24 RPL26 RPL27 RPL27A RPL28 RPL29 RPL3 RPL30 RPL32 RPL34 RPL35 RPL36 RPL36A RPL37 RPL37A RPL38 RPL39 RPL4 RPL7 RPL7A RPL8 RPL9 RPLP0 RPLP1 RPN1 RPS12 RPS13 RPS14 RPS15 RPS16 RPS17 RPS18 RPS19 RPS2 RPS20 RPS21 RPS23 RPS24 RPS26 RPS27 RPS27A RPS28 RPS29 RPS3 RPS3A RPS4Y1 RPS7 RPS9 RPSA RUBCNL S100A10 S100A11 S100A6 S1PR4 SAA1 SAA2 SAA4 SAMHD1 SASH3 SAT1 SCARB1 SCD SCPEP1 SDC1 SDC2 SDC4 SEC11C SEC61G SEL1L3 SELENBP1 SELENOW SELL SEMA4G SERF2 SERPINA1 SERPINA3 SERPINA4 SERPINA5 SERPINA6 SERPINA7 SERPINC1 SERPINE1 SERPINF1 SERPINF2 SERPING1 SH3BGRL SIDT1 SIT1 SLAMF6 SLAMF7 SLC11A1 SLC16A3 SLC25A6 SLC2A2 SLC38A3 SLC39A7 SLPI SNCG SNRPC SNX3 SOD2 SOX4 SPARC SPARCL1 SPIB SPINK1 SPN SPON2 SPP1 SPP2 SQSTM1 SRGN SRP9 SRXN1 SSR1 SSR3 SSR4 STMN1 SULF1 SULT2A1 SYNPR TACC1 TAGLN TAGLN2 TALDO1 TAPBP TCL1A TDO2 TDRD15 TENT5C TF TFF3 TFR2 TGFBI THBS1 THBS2 TIGIT TIMM17A TIMM8B TIMP1 TIMP2 TKT TM4SF1 TM4SF4 TM4SF5 TM7SF2 TMEM106C TMEM176A TMEM45B TMEM70 TMPRSS6 TMSB10 TMSB4X TNFRSF13C TOMM6 TPM2 TPT1 TRAF3IP3 TRAM1 TREM1 TREM2 TRIM50 TSC22D1 TSC22D3 TSPAN6 TSPO TSTD1 TTC39C TTN TTR TUBB TXN TXNDC5 TXNIP TXNRD1 TYMP TYROBP UACA UBA52 UBC UBD UCHL1 UGGT1 UGT2B10 UGT2B15 UGT2B4 UGT2B7 UQCRQ VCAN VEGFB VIL1 VIM VPREB3 VTN WIPF1 XBP1 YBX1 ZBED6 ZBTB20 ZFP36L2
Column: mmc8.xlsx-DEGS-gene

Genes (912): A1BG A2M ABHD17A ACAP1 ACTA2 ACTB ACTG1 ADGRE5 ADGRF5 ADGRL4 ADH1B ADH1C ADI1 ADIRF ADRB2 AEBP1 AGT AGXT AHSG AIF1 AKAP7 AKNA AKR1C1 AKR1C3 ALB ALDH1A1 ALDOB ALG5 ALOX5 ALOX5AP AMBP ANG ANGPTL3 ANKRD28 ANKRD37 ANP32B ANP32E ANXA1 ANXA13 ANXA2 ANXA4 ANXA5 AP1S2 APCS APOA1 APOA2 APOB APOBEC3G APOC1 APOC2 APOC3 APOE APOH APOM APP AQP1 AREG ARHGAP18 ARHGAP29 ARHGDIB ARL4C ARPC1B ARPC2 ARSA ASAH1 ASGR1 ASPM ASPN ATAD2 ATOX1 ATP1A1 ATP1B1 ATP6V0B AZGP1 B2M BACE2 BANK1 BCL11B BEX4 BGN BICC1 BIN2 BIRC3 BIRC5 BLVRB BMP2K BRI3 BST2 BTG1 BTG2 BTK C11orf96 C12orf57 C12orf75 C1QA C1QB C1QC C1R C1S C1orf162 C3 C4BPA C4BPB C8G CA2 CALCRL CALD1 CALM1 CALM2 CALM3 CAPG CARHSP1 CAV1 CAV2 CBX3 CCDC85B CCL14 CCL3 CCL4 CCL5 CD14 CD151 CD160 CD2 CD24 CD247 CD27 CD34 CD36 CD37 CD38 CD3D CD3E CD3G CD44 CD48 CD52 CD55 CD59 CD63 CD68 CD69 CD7 CD74 CD79A CD79B CD81 CD83 CD8A CD8B CD9 CD93 CD99 CDH1 CDH5 CDK1 CDKN3 CEBPD CENPF CENPK CENPM CENPW CES1 CFD CFH CFL1 CFTR CHCHD10 CHCHD2 CHPF CHST9 CITED4 CKLF CKS1B CKS2 CLDN1 CLDN10 CLDN3 CLDN4 CLDN5 CLDN7 CLEC11A CLEC14A CLEC2D CLEC7A CLIC1 CLIC3 CLPTM1L CLSPN CLU CMC1 CNN3 COBLL1 COL14A1 COL18A1 COL1A1 COL1A2 COL3A1 COL4A1 COL4A2 COL6A1 COL6A2 COLEC11 CORO1A COTL1 COX7A1 COX7C COX8A COXFA4L2 CP CPA3 CPB2 CPE CPNE5 CPVL CRBN CREB3L2 CRELD2 CREM CRIP1 CRIP2 CRYAB CSF1R CSRP1 CSRP2 CST3 CST7 CSTA CSTB CTNNBL1 CTSB CTSD CTSG CTSH CTSS CTSW CTSZ CXCL6 CXCR4 CYB5A CYBA CYBB CYP2E1 CYP3A5 CYSTM1 CYYR1 DCDC2 DCN DCXR DDIT4 DDOST DDT DDX39A DDX5 DEFB1 DEK DERL1 DERL3 DHRS9 DMKN DNAJA1 DNAJB9 DNAJC3 DNAJC9 DNASE1L3 DNMT1 DSTN DTYMK DUSP2 DUSP5 DUT DYNLL1 EAF2 ECHS1 EEF1A1 EEF1B2 EEF1D EFHD2 EGFL7 EGR1 EHD2 EIF5 ELF1 ELF3 ELK3 ELL2 EMCN ENG ENO1 EPAS1 EPCAM EPHX1 EPS8 ERLEC1 ESAM ETFB ETS1 EVL EZH2 EZR F2 FABP1 FAM167B FAU FCER1G FCGR2A FCGRT FCMR FCRL5 FGA FGB FGFR2 FGG FGGY FGL1 FGL2 FKBP11 FKBP1A FKBP2 FLT1 FN1 FOS FOSB FOSL2 FOXP1 FRZB FTH1 FTL FXYD1 FXYD2 FXYD5 FYN GAMT GAPDH GATA2 GATM GC GEM GLUL GMPPB GNG11 GNG7 GNLY GPR65 GPX2 GPX3 GRN GSN GSTA1 GSTP1 GTSE1 GZMA GZMB GZMH GZMK GZMM H2AZ1 H2AZ2 H3-3A H3-3B H4C3 HCFC1R1 HCK HCST HDLBP HERPUD1 HES4 HLA-A HLA-B HLA-C HLA-DMA HLA-DMB HLA-DPA1 HLA-DPB1 HLA-DQA1 HLA-DQA2 HLA-DQB1 HLA-DRA HLA-DRB1 HLA-DRB5 HLA-E HM13 HMGB1 HMGB2 HMGN1 HMGN2 HNMT HNRNPA1 HNRNPA2B1 HOMER2 HOPX HP HPD HPGD HPGDS HPX HRG HSD17B6 HSP90AA1 HSP90AB1 HSP90B1 HSPB1 HSPG2 HTRA1 HVCN1 HYAL2 ICAM2 ID1 ID2 ID3 ID4 IDH2 IER2 IER3 IFI27 IFI30 IFITM1 IFITM2 IFITM3 IFNAR2 IFNG IGFBP4 IGFBP5 IGFBP7 IGSF6 IKZF3 IL1B IL2RB IL2RG IL32 IL33R IL6ST IL7R INSR IRF1 ISG20 ISYNA1 ITGB1 ITGB2 ITIH1 ITIH2 ITIH3 ITM2A ITM2C JAK1 JCHAIN JSRP1 JUN JUNB JUND KANK2 KCTD12 KDELR1 KDELR2 KDR KIT KLF13 KLRB1 KLRD1 KLRF1 KNG1 KRT18 KRT19 KRT7 KRT8 KRTCAP2 LAPTM4A LAPTM5 LAT LAT2 LCK LCP1 LDB2 LDHA LEAP2 LGALS1 LGALS3 LGALS4 LIF LIPA LMAN1 LMNA LMO4 LPAR6 LSM4 LSM5 LSP1 LST1 LTB LTC4S LY96 LYZ MACROH2A1 MAD2L1 MAFB MANEA MANF MAOB MAP1B MAP3K7CL MARCKS MARCKSL1 MATK MEF2C MEI1 METRNL MFGE8 MGP MGST1 MGST2 MGST3 MIF MKI67 MMP7 MMRN2 MNDA MPC2 MPEG1 MS4A1 MS4A2 MS4A6A MS4A7 MT-ATP6 MT-CO1 MT-CO2 MT-CO3 MT-CYB MT-ND1 MT-ND3 MT-ND4 MT-ND4L MT-ND5 MT1E MT2A MYADM MYDGF MYL12A MYL12B MYL6 MYL9 MYLK MZB1 MZT2A MZT2B NAMPT NCF1 NDRG2 NFIB NFKBIA NFKBIZ NHERF2 NICOL1 NKG7 NOTCH3 NOTCH4 NPC2 NPDC1 NR2F2 NR4A1 NR4A2 NRP1 NUCB2 NUCKS1 NUCLEOLIN NUDT1 NUPR1 NUSAP1 OAZ1 OAZ2 ONECUT1 ORM1 ORM2 PA2G4 PABPC1 PAH PALLD PCNA PDGFRB PDIA4 PDK1 PDZK1IP1 PEBP1 PECAM1 PERP PFN1 PGF PHF19 PIK3R1 PIM2 PKHD1 PKIG PLAC8 PLAC9 PLAUR PLEK PLG PLPP1 PLPP2 PLPP3 PLPP5 PLVAP PODXL PON1 POU2AF1 POU2F2 PPDPF PPIA PPP1R14A PPP1R15A PPP2R5C PPT1 PRAP1 PRCP PRDX1 PRDX4 PRF1 PSAP PSMB9 PSME1 PSME2 PTGR1 PTGS2 PTMA PTMS PTPN22 PTPRB PTPRC PTTG1 PXMP2 PYCARD PYHIN1 RAB13 RAB27B RAB30 RAB32 RAC1 RAC2 RALGPS2 RAMP2 RAMP3 RAN RANBP1 RARRES2 RBP1 RBP4 RBP7 RDX REL RGS1 RGS10 RGS13 RGS5 RHOC RNASE1 RNASE6 RNASET2 RNF130 RNF213 ROBO4 RPA3 RPL10 RPL10A RPL11 RPL12 RPL13 RPL13A RPL14 RPL17 RPL18 RPL18A RPL19 RPL21 RPL22 RPL23 RPL23A RPL26 RPL27 RPL27A RPL28 RPL29 RPL3 RPL30 RPL31 RPL32 RPL34 RPL35 RPL35A RPL36 RPL36AL RPL37 RPL37A RPL38 RPL39 RPL4 RPL41 RPL5 RPL6 RPL7 RPL7A RPL8 RPL9 RPLP0 RPLP1 RPLP2 RPS10 RPS11 RPS12 RPS13 RPS14 RPS15 RPS15A RPS16 RPS17 RPS18 RPS19 RPS2 RPS20 RPS21 RPS23 RPS24 RPS25 RPS26 RPS27 RPS27A RPS28 RPS29 RPS3 RPS3A RPS4X RPS5 RPS6 RPS7 RPS8 RPS9 RPSA RRBP1 RRM2 RUNX3 S100A10 S100A11 S100A13 S100A14 S100A16 S100A4 S100A6 S100A9 SAA4 SAMD3 SAMHD1 SAMSN1 SARAF SAT1 SDC1 SDC2 SDC4 SDCBP SDF2L1 SEC11C SEC14L1 SEC61B SEL1L SEL1L3 SELL SERINC2 SERPINA1 SERPINA5 SERPINB1 SERPINC1 SERPING1 SERPINH1 SFRP5 SGK1 SH3BGRL SH3BGRL3 SH3YL1 SIL1 SIVA1 SKA2 SLAMF7 SLC12A2 SLC18A2 SLC25A5 SLC45A3 SLPI SMC2 SMC4 SMIM14 SMYD3 SNRPB SNRPD1 SNRPG SOD1 SOD2 SOD3 SORBS2 SOX18 SOX4 SPAG4 SPARC SPARCL1 SPATS2 SPATS2L SPCS1 SPCS2 SPCS3 SPI1 SPINT1 SPINT2 SPOCK2 SPP1 SPTBN1 SQSTM1 SRGN SRM SRPRB SRSF5 SRSF7 SSR3 SSR4 STAT4 STK17A STMN1 STOM STX3 SUB1 SYNPO2 SYTL3 TACSTD2 TAGLN TCF4 TCL1A TESC TF TGFB1I1 TGFBR2 TGM2 THY1 TIE1 TIMP1 TIMP3 TINAGL1 TK1 TM4SF1 TM4SF18 TM4SF4 TMA7 TMED10 TMEM176A TMEM176B TMEM204 TMEM258 TMEM59 TMPO TMSB10 TMSB4X TNFRSF12A TNFRSF13C TNFRSF17 TNFSF13B TOP2A TP53INP1 TPD52 TPI1 TPM1 TPM2 TPM3 TPPP3 TPSAB1 TPSB2 TRAM1 TSC22D1 TSC22D3 TSPAN8 TST TTR TUBA1A TUBA1B TUBB TXN TXNDC11 TXNDC15 TXNDC5 TYMP TYMS TYROBP UBB UBE2C UBE2J1 UBE2S UFM1 UGT2B15 UGT2B4 UGT2B7 UQCRQ VAMP5 VAMP8 VIM VPREB3 VTN VWA5A VWF WFDC2 XBP1 XCL1 XCL2 YBX1 YWHAZ ZBP1 ZFP36 ZFP36L2 ZNF331 ZWINT
Column: mmc9.xlsx-DEGs-gene

Genes (6): CCR7 CD79A GZMK IL7R MS4A1 SELL
Column: mmc10.xlsx-signature_coefficients-gene

Paper: PMC13678045
